Paper: PMC6657420 (part 6 of 7)
Gene lists read by software from the paper's tables and supplementary files (Rummagene). Names were converted to human gene symbols, whatever the organism studied; row order is not kept.

Column: Table_1.xlsx-SARC_del-Gene
Genes (811): RIPK1, SMIM13, ZFAND3, DNAJC11, AIDA, CENPQ, TRAPPC11, SEC16A, METTL4, GUCD1, EXOC5, BCS1L, MLH3, CHMP7, PEX26, BSDC1, ATP5F1A, DNAJC8, CDC42BPA, ATP5F1C, AKT1, VAMP2, IPO5, SRR, E2F3, POMP, KHNYN, BUD13, NDUFA10, PDHX, BRF1, CERS5, CFAP20, RBM7, ABR, PIK3C3, TMEM254, STK35, CCDC14, AK3, DHRS12, HDIP1, MEGF8, RARS2, DCAF10, DENND4C, MTHFSD, PAN3, EMC1, ZFYVE1, MCM3AP, TRMT6, HMGB1, COX4I1, ARID4B, ARHGAP35, APTX, DAXX, COX15, DMAC2, PER2, DDX10, FNDC3A, CWC15, DCTN3, TRIM13, GPALPP1, ATXN7, SIK3, ARGLU1, HADHB, PCNX4, ATXN3, RDX, CDPF1, POLI, MTAP, RPP30, ZNF420, ADIPOR2, NDUFA6, PROSER1, MTPAP, GPR180, C11orf58, MRPL57, TDRD3, PDSS2, BLOC1S2, HIF1AN, MRFAP1, CGRRF1, CEBPZ, C1orf35, ZNF160, C10orf88, CEP70, COPS7A, ZFYVE26, ATXN10, API5, ZNF350, ZBTB4, ATMIN, EXOSC10, TOP3B, PICALM, ABCB8, ZNF571, USB1, AARS2, SPECC1L, NUMB, TIMM21, HPF1, ATG16L1, PSTK, COMMD6, ADSL, ANKRD10, GMPS, KPNA3, LYSET, GOT2, ARIH2, TTLL1, NCBP3, MFF, YTHDF2, PHF5A, CCDC117, ZNF24, NBAS, THADA, ZNF761, KAT14, ANKRD26, ANAPC4, INPP5K, FOXK2, N4BP2L2, KLLN, MAP1LC3B, DDX47, MAVS, HDLBP, ERLEC1, AK2, MCM3, NFRKB, GPS1, LSS, USPL1, IDI1, HEMK1, ERCC6, UTP25, PTEN, ARFIP1, BRD3OS, ESRP2, KCTD9, OSBPL11, CDC42, SGPL1, RAD52, ZNF155, CCNK, DCP1B, IAH1, ACAD9, HNRNPF, FARP2, TMEM170A, TRAPPC8, YME1L1, PARK7, SNRNP48, CEP104, RHOBTB2, ASF1A, BTBD7, NDUFB6, GTF3C5, DHX57, ATAD1, AHSA1, FAR1, AP2A1, SPRTN, GPN1, RBM26, DNPEP, VTI1A, TMEM218, KANSL1L, KBTBD6, ARHGEF10, CHRNB1, PIP4K2A, C2CD5, LZIC, VDAC2, PARG, ABRAXAS2, HNRNPH2, DNAAF2, ACTR10, CAMTA2, CFAP97, NUP62, BTBD10, EBPL, ZBED5, PLSCR3, PEX12, RBL2, MKRN1, MRPL44, LIN7C, NEK3, GRHPR, ZNF22, BMS1, FARP1, POLR1G, ABCF1, USP48, DZANK1, ATG5, HAUS6, CDKAL1, AMFR, CUL4A, POLRMT, ANKRD16, MLLT10, ESD, WDR7, BORCS6, ACAT1, AHCTF1, C2orf42, MAD2L2, MARCHF7, IFIT5, CDKN2A, ABI2, E2F2, MAPK14, ATRAID, ZNF567, CABIN1, TNKS2, DCLRE1C, SAYSD1, NOL9, CLNS1A, KIAA1328, SUPT6H, CHUK, GPAT4, CES2, GSK3A, FH, TMEM230, COPS7B, PINX1, DIS3L2, RHOT1, ATG2B, COMMD3, AMBRA1, MTRES1, RIOK1, CEP192, IMPACT, PCCA, ACTR8, ATP5MG, GNAI3, GPHN, CYB5D1, CNTROB, SMARCA2, TRIP12, ASCC1, TDP1, SAR1A, FAM135A, NUP93, KCTD6, TRIM35, TSHZ1, LDAH, CXXC1, NPTN, MTFR1L, UFSP2, PPP2R5E, REPIN1, ECD, ASB1, TTI2, NCKIPSD, PHRF1, MICOS10, SNRNP40, ITGAE, CSNK1D, MUL1, C1orf174, BPNT1, C17orf75, CLPB, NUMBL, BICRA, MAGOHB, LARP4B, FKBP3, ZNF532, ABI1, ECHS1, TRMT61B, FHIP1B, NOP9, DCUN1D2, MYBBP1A, RNLS, SS18, SPRYD7, SAMM50, CNOT7, ADPRM, ZFP30, UQCRC1, TTC8, LIG3, RB1, DAG1, AEBP2, METTL15, RRP36, MON1B, HERC4, ICMT, TPT1, TNKS, CCDC171, BCL2, ENO1, CSTF2T, CCNC, CEP85, CMAS, WDCP, SMG6, USP28, GTF3A, ECI2, ANKRD54, SETDB2, CUL2, KLHL9, PPP5C, POLR3A, MTMR9, DHX38, HMGXB4, PITPNB, CTBP2, AP3M1, FOCAD, ASB3, IFT46, ABCF2, FHIP2A, CRNKL1, TECPR2, VPS16, BRD10, CEP44, MTG1, RSRC1, CDC37L1, PDCD11, CWF19L2, FBXO11, EEF1AKMT1, ACOT13, FBXL5, PRMT9, KLHDC4, ACO1, RDH11, ELP5, FIZ1, MTERF4, FHIP2B, ABHD13, MED6, PCGF1, FAM149B1, MSANTD2, BIVM, THUMPD2, MED31, ABHD5, C2CD2L, AP1G1, CDKN2C, GTF2F2, RNF6, RDH14, ETAA1, TFAM, SAT2, ZSCAN22, NSRP1, NUP153, CDC123, UBAC2, PIGX, HPS4, IDH3B, BCCIP, DDX50, WDR11, PEF1, NFYA, RNF26, RPS27A, ALKBH3, XRN2, NSUN6, DCUN1D5, TWNK, EIF2S1, TOLLIP, BRD7, FYTTD1, UFM1, EDC3, FERRY3, PITRM1, MINPP1, C1D, COPS9, PSIP1, FRA10AC1, CCNY, TM9SF2, CDK19, STX8, EIF5A, ARL2BP, NOM1, VCPKMT, IFTAP, NDUFAF5, SIAH2, EIF3A, ATP5PB, CNNM2, DDX1, FBXO31, MARCHF5, SIPA1L1, ATIC, NDEL1, NUP58, ATP6V1E1, ZZEF1, ANXA7, PSMD1, CNIH4, AKIP1, IPO7, GPATCH2L, EFCAB11, WAPL, COG4, TMEM259, MPDU1, STRAP, NOP56, OBI1, EIPR1, YWHAE, ALG5, METTL16, DYM, BCAS2, NAA16, WDFY2, CCT4, ACSF3, MCPH1, TUSC1, LRRC27, PRPF8, ZC3H7B, WDR45B, ERG28, TMEM128, FBRSL1, C6orf89, AP4S1, ITM2B, RNF121, AFG3L2, FNTA, MINDY3, RPS7, MICU2, PNPT1, TMEM256, IRF2BPL, ATG9A, BLOC1S5, PALS1, CHCHD1, RSU1, NANP, C18orf21, ELP3, DRC8, CEP57, PIGH, VAMP3, TMEM18, DNM1L, AKTIP, VPS35, PHF12, CFAP68, DEAF1, WASHC2C, ACTR1A, VAC14, JRKL, ZNF70, NDFIP2, CRLS1, HDAC4, SIRAL1, MTR, MPHOSPH8, GZF1, PPP1R7, SNAPC1, COG6, CUL3, HIKESHI, ILKAP, IFT74, CHMP5, PARP4, DCTN1, ZSWIM8, ACO2, HP1BP3, MRTFA, ZNF71, AGPAT1, MTMR3, EXOSC3, ARK2N, ATN1, DDHD2, CCDC90B, HBS1L, CYP20A1, XPO4, PRMT5, NPLOC4, ADK, CPSF2, CTTN, ABCD3, ARV1, PFAS, ARHGEF7, CDYL, ANKMY1, TUBGCP2, RCC2, ADO, ZBTB17, AAAS, PPP4R3A, AGK, ARL14EP, ZNF419, TRMT10B, RCOR1, FARS2, PHAF1, BTRC, ALG8, CALM2, NDUFAF7, NSFL1C, MED16, NAP1L4, COG8, UBAC1, CAAP1, CUEDC2, ADD1, CEP15, PPARD, ACD, POLR1D, DPH1, NGDN, PRPF18, PPP4R1, FCF1, RAB18, DOCK1, DNAJC3, BNIP3L, YY1, PHKB, WBP11, DICER1, CDADC1, CLN5, GTF2H1, PDCD10, ZNF17, HOOK3, NF1, ELOA, ANKRD49, SPAG16, OSBPL1A, PCM1, EIF3F, GCFC2, COG3, ZNF260, CENPS, GPATCH3, APIP, C1QBP, ATRIP, PARD3, IFT88, CUL9, GINS1, FBXO36, DERL2, TP53, FBXO45, HSBP1, TLCD5, AASDHPPT, PCNX1, ZNF32, CENPB, WSB1, TJAP1, NOC3L, ZMYM2, CUL1, CNTLN, TPRG1L, BORCS5, ZDHHC7, MED4, ARHGAP19, ARCN1, AAMP, PRR12, E2F6, ITFG1, WRAP53, NUP133, C19orf25, SURF6, SLC4A1AP, ZNF805, EIF4EBP2, MRPS31, ARF6, ATP9B, RBM17, PUM3, PPP6R3, PSMF1, RNF214, TAF11, USP40, PGRMC2, CHURC1, ELP2, ANKFY1, CD164, PSMC6, NRDE2, ARFGAP3, LANCL1, PHF11, NOL10, HDHD2, PHACTR4, MIPEP, WAC, APEX1, AGPAT5, TFDP1, EIF3M, SZRD1, FAM204A, GLRX3, MEMO1, CRK, AKT2, RFXAP, CDKN2AIP, EHMT1, DCTN6, KDM4C, DYNC1H1, THNSL1, SHBG, FBXO34, PPP2R2D, MAP4K5, NT5C2, NRBF2, EIF4E2, BAG5, ETFDH, DLST, MRPL13, NUTM2A, CCDC82, LYRM2, ZNF184, STN1, PHIP, TUBGCP3, SREBF2, TMX4, ERICH1, COQ6, C1orf52, N4BP1, PHYH, GNE, RCBTB2, DMAC1, COX10, INTS13, PLPP6, DNAJC24, PSEN1, FAM219A, SCLY, DCPS, PAXIP1, DCAF12, CAPZB, ABT1, UGGT2, ABCB10, GHITM, KIAA2013, PPP2R5C, CACUL1, ZNF410, ANKRD11, SAV1, RNF138, GIGYF2, BAP1, USP47, GLO1, MCMBP, LETM2, PITPNA, CNOT1, DNAL1, CFDP1, BIRC2, TK2, GTPBP4, NKAPD1, PACRGL, RIC1, MZT1, ACAD8, CSNK2A1, ALDH18A1, CTR9, FBXO8, RNF185, FTO, ING4, ANGEL2, MKKS, ALG9, SENP6, TEFM, ZNF202, STAM, ANAPC2, SRSF4

Column: Table_1.xlsx-SKCM_mut-Gene
Genes (1972): CSMD1, OR51B5, ERICH3, KL, ROBO2, UMODL1, PDE1C, CIT, VNN2, NUP98, IGSF21, MIA3, DCHS2, SLC9A9, KLKB1, XIRP2, ANO4, EP300, VAV1, RGPD4, RANBP2, KCNK10, CLCA4, PDE11A, F13B, COL5A1, CFHR1, SLC5A7, LGR6, RFX6, CPA3, CILP2, C2orf78, NOS1, FSIP2, RXFP2, COL17A1, ADAM22, PAPPA, GIMAP1-GIMAP5, NOTCH2, MYCBPAP, CELSR1, BPTF, TBX15, LOXL2, CYP4F3, DPYS, ADAMTSL3, TRPC5, LRRK2, GLI2, CHD8, DSPP, NCAN, CLVS2, CYP11B1, SYNJ1, PDE1A, F5, TMEM63C, SGCZ, ARFGEF3, PDE6C, COL1A1, MDC1, BCO1, MGAT4C, MUC16, DNER, TDRD5, USP43, KRT78, C9, POTEC, VEGFC, RAD51AP2, OR2M2, HEPH, CR1, OPRK1, ASTN1, SERPINI2, EPHA4, SPTA1, EPHA6, CAPZA3, ABCB1, KEL, GRIA4, FLT4, POTEH, FAM47C, CFAP221, FAM90A1, PCDHB14, VWA2, PRUNE2, GRIN3A, FAM135B, SDK1, PTH2R, SAMD7, PPP1R3A, OR2L2, FGD5, ASB15, ANKRD12, EYA2, COL6A6, ATP13A5, LCT, ADAMTS6, OR2T2, FCER1A, PRDM9, KMT2D, MRC2, A2ML1, SIGLEC10, ASPM, HEPHL1, TENM4, DOCK2, PKHD1L1, SYCP2L, MUSK, CCER1, CIITA, NEBL, SLC9C2, KCNMA1, NSD1, ARID2, HTT, CSMD2, GRIK4, ADH1A, SPATA31G1, CNTNAP5, PDZD2, GABRB1, FMO1, VPS13A, TEK, PZP, PCDHB3, FRAS1, ANK2, P3H2, CCDC146, NME8, AKR1D1, HGF, BRDT, SLC24A3, UGT3A2, MPP7, GABRB2, DSP, SIM1, CPZ, TRIO, OSBPL6, ZFHX3, SIPA1L1, CHD4, PIKFYVE, PLXNA4, LHCGR, CMYA5, NLRP1, ZFHX4, CYP7B1, STEAP4, SCN9A, RAG1, PKD1L2, NLRP8, PCDH18, PDZRN4, KANK4, ARID1B, C1S, SGSM1, OR2A25, CD86, ANKRD30B, DNAH9, COL11A1, TRIM55, BRCA2, SLC15A2, LY75-CD302, USP29, TET1, NOVA1, FBN3, SERPINA3, MYH7, ZNF804B, THEMIS, ABI3BP, PRB2, CHRNB3, PAPPA2, SCEL, SCN2A, NAALAD2, PYHIN1, EPHA1, PCDHB12, KCNH7, ACE, IGSF9B, FAM170A, KIF13A, HECW2, MAP1B, ACSM2B, ADAMDEC1, ADAMTS9, MCF2L2, FAT3, KDM3B, RALGAPA2, KRT1, ADAM30, NHS, PRAMEF11, MSH5, ARSF, OR4K13, ZNF99, CDKN2A, ZNF804A, GIMAP7, ERC2, C8orf34, TBC1D9, IFT122, TMPRSS11E, CFAP74, MYH6, CFAP206, SYT1, TMPRSS15, FMN2, GALNT15, CNGA3, MAGEC3, UGT2B7, FAM194C, SIGLEC7, NRG3, KCNA6, DNMBP, HTR3B, PI4KA, COL4A2, LIPH, RESF1, ABTB3, CD163L1, FN1, VWA5A, LRRC49, RAG2, TLR9, EML5, NEFM, CCT8L2, FRYL, RIF1, SLC38A4, MAPK4, ITPR2, MYH2, TC2N, MYOM3, ATP13A4, TRPV5, COL4A4, CHAT, MAP3K15, POU6F2, NLRP5, STK31, HS6ST3, CELSR2, MUC2, TTBK1, CLGN, RYR1, PRB1, CADM2, PARD3, ABCC6, PSG8, POM121, ITGAX, SPTBN4, NLRP4, PAMR1, LTF, CPXM2, TEX15, MYH14, GUCY2C, ABCA4, PTGFR, OR2G3, OR4K1, ATP2C2, ACSM1, SIGLEC5, ATP9A, ADAM2, RASGRF1, TINAG, FAT1, FCRL1, TOGARAM2, ZEB1, COBLL1, LAMA3, FLG2, CECR2, KCNH6, GRIA3, SEMA5A, OR52L1, CACNA1G, CACNA1D, ZNF536, CDH10, DPPA2, CFAP47, OR4M1, FASN, KCNH2, FER1L6, PGK2, ROR2, ZBBX, ALS2, PTPN22, HRNR, DYNC2H1, MYO16, CDC27, ANO2, TRIOBP, BCL9L, GDF2, CRYBG1, ZNF638, SPATA31C1, ACTRT1, EPHA2, ATP2B2, COL24A1, KRT5, SPAM1, TCF4, CACNA2D3, PKD1L1, PKHD1, DCLK3, GIMAP4, DNAH10, CADPS, ZFAT, PRKCQ, CYP2C19, YEATS2, CCDC73, VRTN, HHLA2, ADGRB1, ANPEP, PLA2G4A, PROX1, PLEKHA7, MYOCD, USH1C, PLCB4, CDH17, DNAH17, NCOA6, AHNAK2, SCN5A, DCC, IQGAP2, ADAM19, NAP1L2, HECTD4, MMP26, EBF2, EPHA3, CPED1, CD163, CFI, CDH23, BCAS1, DMXL2, ZNF735, FCGBP, ANO3, CACNA1A, EGFR, IDO2, HMGCS2, SACK1B, SCN3A, FRMPD4, NR5A2, SLC8A3, NCKAP5, MED13L, ZNF831, SEZ6L, PLXDC2, KALRN, PARD3B, DGKB, CYLC1, CCDC141, PRKCB, POF1B, CDH9, HDAC9, POLR3B, CYP4F12, PIWIL1, GABRG2, CSF2RA, PWWP3B, DRD5, TFEC, PLEKHG4B, AGXT2, EVC2, LRRC4C, CACNA1I, HEG1, OR2G6, NELL1, FLNA, NBPF1, SORL1, GABRA6, TENM1, ITIH1, TICRR, HMCN1, FYB1, ZDBF2, PPP6C, KIAA1755, SERPINB7, PPEF2, PCDH17, AMPD3, CFAP58, COL27A1, SLCO1A2, APOBR, SCN10A, ADAM18, UGT2B10, MECOM, KSR2, VWF, MERTK, SLC16A14, CENPE, CYLC2, ZNF208, NPSR1, CARD11, SALL1, ITPRID1, DNMT1, BANK1, ANKRD30A, MYO3B, OR10K2, SLC13A1, CFAP91, ATP12A, NBEAL2, GUCY1A1, SDK2, PDGFRB, GLRB, CHD6, TENM2, SLIT3, SNCAIP, SYNE1, ST18, NOMO1, MEPE, CLEC14A, ANKRD11, NEB, MAGEC1, DOP1B, CUL9, FLT1, LZTR1, RAC1, PRG4, PLCZ1, OTOP3, MAPKBP1, ARAP2, CPT1C, DDX3X, KIF1A, SETBP1, NUTM1, OBSCN, ADAMTS12, ZNF229, LRTM1, POTEG, GPRC6A, GRIA2, C2CD3, DSC2, NLRP2, MSR1, FCRL3, SLC6A14, ADGRF5, CLEC4M, LAMA5, PROKR2, STAT4, KCNQ3, FCRL4, ADGRL4, VWA8, SPG11, TGM6, ZNF711, OR52E4, MAST4, TEP1, ZFYVE26, PLCB1, TRHR, RERE, GRID2, KLHDC7A, LPA, ARHGEF2, MYBPC2, HIVEP1, PDE4DIP, RPS6KA6, CALCR, IKZF2, GRIK3, GALNT14, LAMB3, BRINP3, HHIPL2, USF3, NR3C2, ADGRE1, NRAS, MYO1F, IGSF9, OR2A2, CLVS1, REDIC1, CPS1, ADD2, CDH18, GRM7, NOX5, THBS1, CDH6, ITGA1, MYO18B, SRCAP, CYP4X1, MCF2, MDN1, PSG5, SULF1, ABCA6, KIF2B, DOCK3, CEP126, MYO7B, ACOXL, BEST3, CHRM3, COL1A2, KLHL1, VCAN, MYT1L, ABCA13, FAAH2, DMBT1, CRB2, OR5T2, TRIM42, SLC4A4, RP1L1, ZNF385D, BCL11B, CYFIP2, NELL2, CA10, WWC1, VIRMA, SYNE2, ITGB8, NPR2, CNTN2, TMC2, MARK1, SPOCK3, SCN4A, OR52J3, GRIN2A, GNAS, OR11H12, ELAVL2, GCOM1, KIF21B, TLL1, ZNF667, MAP3K5, MRPS31, GLIS3, SPTB, ZNF112, SIGLEC12, TUBA3C, LILRA1, NLRC4, TIAM1, KIAA0319, L3MBTL4, CNTNAP2, CD96, PTCH2, PIK3CB, CLCNKA, ITSN1, OPRPN, CYP2B6, NID2, POM121L12, TP53, DSG3, ITGA8, NLRP11, IL31RA, CDH7, PCDHB4, CERKL, KIR2DL2, PSG4, PCDHB10, CHD2, SLC30A8, FLG, A1CF, EYA4, IL7R, SLC26A7, ALPK3, ADAMTS16, NOTCH4, ZNF331, TECTA, MYO9A, MYH15, CTCFL, DSCAM, COL20A1, CFHR5, TRPM3, ZFP64, MAP1A, COL19A1, ZC3H3, SEMA5B, ODAD2, CR1L, HIVEP2, KRT71, PPARGC1B, NALCN, F13A1, LRP6, AKAP6, OR5J2, SLC4A10, ROBO1, TRAT1, COL6A5, PRR12, C8A, SPAG16, KIR2DL1, OR10A6, BSN, PCDHB11, FNDC1, CATSPERD, TANC2, TAF1L, NAV3, SKIC2, CORIN, ARID5B, CES1, SNAP91, OR2L3, UGT2A3, ZSCAN4, TMC5, SLC9C1, COL12A1, DSCAML1, TRANK1, THSD7B, IGSF10, LGR5, SLC26A5, NLRC5, FYB2, THRB, EPHA8, LPAR1, SLC14A1, EVPL, TENM3, KIF4B, GRXCR1, OR1N2, HSPG2, STON1-GTF2A1L, OR4C46, FRY, TNC, CACNA1S, GRM3, MYH11, PDGFRA, NRXN3, ATP10B, OR2A5, ARHGEF5, TMEM200A, TCF20, UNC79, IRAG1, ANO5, ADAMTS2, OR13C8, STARD13, PCDHAC2, DCAF8L1, OR4N4, CFAP46, MUC6, STAB1, ATP8A1, SIRPG, CAPN13, TRRAP, TNXB, CATSPERB, TET3, NPAS4, PLG, OGDHL, SZT2, ZFPM2, GPR179, BIRC6, CD33, NPHS1, TEX14, SLC1A6, NBAS, NES, CT47B1, KCNJ3, CBLB, PPARGC1A, XKR4, LY9, ITGAE, KCNB1, FMNL2, PROS1, PTPRT, CYP3A43, GRIP2, TAS1R2, SLC22A2, TRPC7, BAZ2B, NETO1, AGBL1, LRRN1, SERPINB11, CREBBP, IL1RAPL2, IDH1, PSG7, ITGA7, ELOA2, SERPINB2, MNDA, MICAL2, DLGAP2, PRAMEF2, FGFR2, HTR5A, CCDC102B, MTOR, ZZEF1, DRC11, GUCY2F, ATP1A3, GARIN3, TNFRSF8, DST, SLC22A14, RNF213, EIF4G1, ITPR1, MKI67, ADCY8, CUBN, GCN1, SLC26A3, SORCS3, ARHGAP29, GABRB3, SYT16, HNF4G, ANKRD35, MYOM1, ZNF454, GALNT13, ZC3H11D, MYCBP2, C1orf94, TRPM4, ASXL2, C10orf71, RASGRF2, FREM2, ADGRL2, TNIK, MYH4, FAT2, RPGRIP1, HUWE1, KCNB2, XKR3, TRPC3, PRRC2A, RBM11, IL18RAP, FCRL5, UBR4, ITGAD, TMEM132A, CCDC88C, IGSF1, KHDRBS2, LAMB4, TPTE2, USP19, LIFR, WDR72, BNC1, DSE, PTCHD3, GRIA1, TRA, IL33R, RANBP17, ZNF257, DPP10, ZNF709, RIMS1, MROH2B, MYLK3, CD1C, TLL2, SCAND3, COL3A1, PTPRN2, AFM, DICER1, SRGAP3, YLPM1, OR5H2, DPYD, GCSAML, LRP1B, SLC22A10, C3, PCDH15, CGNL1, OR4K5, GAS2L2, PRB4, FSTL5, CYP4Z1, KCNT2, COL22A1, LMO7, CNGA1, PKDREJ, GALNTL6, DGKI, TACR3, KIF5A, COL18A1, PRKAA2, ATP1A2, SAMD3, OR2M3, GFRAL, JCAD, A2M, ACSL5, OR51B2, CADM3, PMFBP1, TRIM58, ADAM28, CACNA1C, ANKEF1, SYCP1, RELN, SLC27A6, BLM, CNGB1, ADAMTS7, RGS22, CEMIP, SPHKAP, CUX2, DNAH5, SLC27A2, CELSR3, MAGI1, SACK1C, LYST, MTUS2, NLRP10, ASTN2, SGMS1, TNN, TACC2, STXBP5L, CRB1, KIAA1210, EFCAB6, NLRP7, DGKK, ROBO4, DKK2, UGT1A1, SLC22A16, TLN2, FLRT2, HYDIN, MYH7B, ARHGAP44, HIVEP3, SAMD9L, SLFN13, CNTNAP3, MAGEB6, MYBPC3, POTEE, OR5H14, DNAH3, DIDO1, ACSS3, C6, FBN2, PLEKHH2, PCED1B, ELMO1, KCND2, KNSTRN, UGT2B4, LILRB2, CAMK4, TSHZ2, FGA, ALB, HERC1, FILIP1, KRT9, ST6GAL2, CHL1, CEP250, SALL3, N4BP2, POTEF, GPR139, OR51E2, IQUB, SPEF2, MAEL, OR52M1, FAM184A, DLGAP3, OR2W1, CFTR, CNKSR1, CDH8, APBB1IP, AKAP13, TRPM8, PENK, PARP4, OR10J1, NRXN1, LRRN2, KMT2A, UBQLN3, LAD1, RASAL2, ILDR2, UGT3A1, TMEM132D, HFM1, BTK, PLCH1, CHGB, ITIH5, CAMTA1, SEL1L3, CDH16, PSD, RPTN, CLSTN2, PADI3, CASR, ZNF716, CFAP61, SIGLEC11, ACACA, CNTN1, OR51B4, NLGN4X, EPHB6, ADAMTS18, ACACB, AOX1, RIMS2, KCNQ5, CCDC54, SLIT2, LIPI, LRRIQ1, PREX2, CHRM2, RIMBP2, NID1, MUC5B, SNTG2, MYO3A, PDE3A, COL7A1, TLR4, OR6C1, NOS3, CILP, SLC26A8, SHANK2, CASS4, CTNNA2, NBEA, NRG1, GOLGB1, TLR8, MACC1, THSD4, ARHGEF17, OR8K3, FRMPD1, OR2G2, ADGRE3, KLHL13, EPHB1, UBR5, DSG4, CACNA1F, DLG2, MICAL3, STON2, FANCM, ASH1L, SH3RF2, ITGAL, BLTP1, ERBB4, SLC12A5, MYBPC1, SHANK1, UNC13C, DSC1, SLC6A1, MAP2K1, PRKDC, GABRA3, PCDH11X, MYO7A, CAPN6, EPB41L2, NOTCH3, NPHP3, GPR158, SHROOM3, NLRP12, LPO, CR2, FOXN1, LRFN2, PSG3, CDH4, ZNF845, ARPP21, CYP4A22, SCAF1, SYNJ2, KIR3DL2, MBD5, CUX1, TGM3, TMPRSS3, LAMA1, SNTG1, MAGEA10, MRGPRX1, RGS7, VARS1, FAM47B, DSG1, CFAP70, PRDM1, ARHGAP36, INSR, LRRC7, CFHR2, SLC22A25, NPY5R, NT5C1B-RDH14, NCOR1, PHF21B, MAP3K19, ZNF777, UGT2B28, LGI1, GYS2, SH3TC1, ANKFN1, ATRNL1, CIROZ, CNGA2, KIAA1549, MAGEC2, SALL4, XDH, TSPOAP1, SIGLEC8, ROS1, OR4A5, MMRN1, ASXL3, POLQ, GPC5, CALCRL, CYP2C9, DYNAP, SIPA1L2, ZNF679, CD2, DISP1, ZBTB4, AMPD1, WDFY3, SELE, PPL, OR7D4, OR4A15, PRIM2, LAMA2, FRMPD2, MEGF8, ZNF98, FRMD7, SP140, PLCE1, COL4A3, IQCH, CHD7, NTRK3, SLC34A2, IRF6, POLE, GIMAP6, PLIN4, CDH20, OR4E2, TMEM132B, POTED, MCHR2, PTPRC, DUOX2, TRERF1, B4GALNT2, ABCA8, SIGLEC6, HNRNPCL3, SCNN1G, PDHA2, RBFOX1, SPTBN5, KCNA10, FBLN1, FLNB, COL11A2, HCN1, PCDHGC5, WNK3, CCNB3, C7, F8, DCAF4L2, AHNAK, SEMG2, SLC26A9, SLC8A1, SGIP1, COL4A5, PCLO, IL36B, CLIP1, ANK1, SCN11A, ANK3, ATP10D, AHCTF1, SLFN11, KCNN3, ANGPT1, CYP3A7, UNC13A, TIE1, PDE8B, LRP1, LILRB5, KRT4, ZNF423, ZAN, SPATA31H1, TOX2, APOB, SPATA31D1, CNOT12, SPOCD1, DNAH1, RNF17, FLT3, DOCK8, SPTLC3, PCDHB5, JAKMIP2, ANKHD1-EIF4EBP3, SLC6A13, GK2, FPGT-TNNI3K, IMPG1, DNAH2, EPHB3, NOBOX, OC90, PCSK5, CACNA1B, PARM1, THOC2, MAGI2, ABCB11, ENPP4, C10orf120, HDC, ABCA10, OR5H6, TAOK2, MYOF, GRIN2B, ABCC12, LILRB3, ZNF215, ADAM32, TNR, FLNC, CNTN6, UBQLNL, KLHL4, SLX4, CPNE4, LILRB4, MGAM, SLC39A12, FHDC1, PRDM16, SELP, HEATR1, TCHHL1, TANC1, PALLD, TPO, BMP5, GSDMC, RET, COL15A1, ARAP1, OR10K1, PLA2R1, COL5A2, DGKG, ADAMTS20, C4BPA, MCTP1, AK7, GTF3C1, ATRX, ABCC3, HCN4, PIK3AP1, BRAF, UGT2B15, MCTP2, RORB, GRID1, ZPLD1, OTOF, PRSS1, ENPEP, SAGE1, PPFIA2, KCNT1, NDNF, DISP3, PLEC, ACSM4, CTNND2, MYO5B, PLXNB1, DNAH7, HCFC1, ERN2, DSC3, UNC45B, MARCO, SV2C, UGT2A1, MUC3A, FAT4, RAPGEF5, OR4C15, ESRP1, CACNA1H, ADGRV1, EPG5, ATP8B4, SYT3, SPAG17, PTPRH, ADGRG4, CNGB3, PSD4, LINGO2, C8B, AOAH, COL4A1, CRNN, MEFV, TP53BP1, COL6A2, CCDC88B, PCDHB16, TAS2R38, PTPRO, FBN1, OR7D2, SCN7A, OR6K2, NRP1, CHD5, MTCL1, GPR50, NLRC3, XIRP1, TNRC6B, CENPF, ZNF556, SPATA31E1, TLR5, TP63, ADGRF4, MEI1, NOL4, MYH8, USH2A, HNF4A, ABCG8, SCN1A, PCDHB1, RPH3A, SCN8A, CCDC178, TJP3, SULT1C3, NLRP3, SLCO4C1, NIBAN1, OTOA, JAKMIP1, BCAS3, DOCK11, WDR33, PHKA1, VPS13B, TRHDE, ADAMTSL1, MYH1, ADCYAP1R1, DNAH8, TBC1D1, TKTL2, GDF5, PLCG2, CEACAM20, SIGLEC1, OR9A4, DACH1, OR4C13, FSHR, THSD7A, ITK, ELFN2, TDRD1, PRR23B, LAMP5, ZNF560, EXPH5, VSTM4, ACSM2A, OTOL1, SLITRK6, COL14A1, NDST4, PEAR1, PSG2, KPRP, C5, WSCD2, NLRP14, PSG9, CYP4F8, GRM6, SPATA16, UGT2B17, DZIP1, CNTN3, DDX60, CSF2RB, WDR49, CAVIN2, RIPOR3, SLC7A13, CTAGE1, SLC4A8, USP9X, MYPN, TNRC6C, AKAP3, DYNC1H1, GRIK1, GRIK2, ADAMTS19, DAB1, KCNJ6, MYOM2, SIRPB1, REV3L, OR51S1, RGPD3, KIF6, CEP350, HS3ST4, CCBE1, SERPINB3, PTPRK, PLB1, SYNPO2, ZNF407, ITGA5, TIMD4, BDP1, OR5D13, SLCO1C1, MORC1, AMBRA1, CPAMD8, PTPRU, NUP210L, GLI3, USP6, TMPRSS11B, PRRC2B, TF, TRPM1, ST8SIA3, RP1, RGS6, MYO5C, APC, ENAM, BCLAF1, MYOC, LRP5, KNDC1, PTPRR, COL6A3, GLRA3, CHRNA9, GLYATL1, ATXN1, ZSWIM2, SLCO6A1, ZIM3, ARHGAP30, SYT10, TESPA1, NYNRIN, ABCD2, PTEN, SYN2, MUC17, DENND3, KIAA1549L, GCK, PCDH20, CFAP57, KCNH1, HERC2, CFAP53, EPHA7, MAP2, NLRP13, USP17L2, KIF14, KDR, OR5T1, AKAP9, POTEA, OR6F1, COL4A6, COBL, SLC38A1, AFF4, PAPLN, BRINP1, GABRE, CHD9, PPP1R9A, KCNH5, ALK, PSD3, ZNF341, GPRIN2, DOP1A, TRIML2, GALNT8, EGFLAM, ADAM21, NBEAL1, OR2F1, NPY1R, VWA3B, OTOGL, CYP4F11, NPAP1, GUCY1A2, SLCO5A1, SUPT6H, TG, VPS13C, CPLANE1, KIAA1217, SLC10A2, EMILIN2, OR2A12, ZNF366, PCSK1, PLCL2, IL18R1, RBBP6, CACNG3, PRX, ADH1B, USHBP1, HSPA1L, PLCL1, HELZ2, BTNL8, SMARCA4, DNM3, ICE1, CACNA2D1, VIL1, ALPK2, THADA, PCDHB2, PEG3, LLGL2, CYP3A4, EIF2AK3, PCARE, LTBP2, SIPA1L3, FAM13C, AFF3, C14orf39, NCOA3, FAM47A, AOC1, CD22, OR6T1, SERPINA10, TIAM2, ZNF665, OSMR, OR4K2, ZFP42, UBC, NBPF10, MEP1A, ADAM7, EPPK1, MGA, OR5AC2, SLC6A11, TRPM2, AMER3, SIDT1, TDRD6, NCKAP1L, SMC1B, ADCY5, TRPC4, CNTN4, COL8A1, NDST3, MROH7, FREM1, DLEC1, DNAH6, IKZF1, MXRA5, LRRTM4, PTPRB, TRPC6, FGD6, BMPER, LILRB1, NF1, GBA3, ARHGEF11, DDX60L, FBXO40, SNRPN, ADGRB3, COL28A1, CCDC60, EP400, GPLD1, PCDH11Y, CLCN1, COL5A3, PATJ, PIK3C2B, SLITRK4, ADCY1, GABRG1, TRPV6, SERPINA7, PCDHB15, SDR16C5, RXFP1, CAMSAP3, FMO3, SLCO1B3, RYR2, EFHB, KRT83, UGT2B11, ABCA9, ACAN, NPC1, RUNX1T1, MDGA1, MYH3, PRAG1, SI, HECW1, DLC1, OR11L1, NYAP2, NTRK1, FPR1, ATP6V0A4, ME1, FUT9, PCDHB8, UNC5D, UTRN, FAM171A1, LUZP2, DDI1, LRRC3B, USP31, MROH5, BRINP2, CD1E, PCDHB9, ZNF479, LEPR, KCND3, SPEN, HIF3A, CFAP65, SLITRK3, SLC22A9, L1TD1, EPHB2, CYP2C8, INSRR, SVEP1, TCHH, NEK5, ANAPC1, CFB, ZKSCAN2, PRAMEF1, ITGA4, MUC4, MUC7, TTN, ATP7B, CDHR2, ADGRL3, COL2A1, COL21A1, ZSCAN5B, LRRIQ4, GLYATL2, ZSCAN1, NRXN2, ITIH2, MYO15A, GIMAP8, RSPH6A, BCL11A, CDH13, MED12L, CACNA1E, MAP3K9, ALMS1, PCDHB6, LTBP1, DLGAP4, SPINK5, SLC14A2, LAMC2, RPS27, ATR, CFH, PIK3CG, PRPF8, SPANXN2, ARHGAP21, MKX, RBP3, DSG2, SLITRK1, LIMCH1, ARHGAP25, OR8D1, ZNF585B, PCDHB7, CASZ1, PPP4R4, OR51A4, CDCP1, PRB3, DCX, ZNF578, EGF, ZNF808, ZNF318, TMEM108, UPF2, ATG2A, MYF5, CYTIP, SRRM2, SLC5A8, ITGB4, LRBA, SV2B, DYSF, ILDR1, SAMD9, SEZ6L2, OR4M2, DEUP1, COL9A1, NOD2, NRAP, PTPRD, MARCHF10, INPP5D, CEACAM5, SLC44A5, CSMD3, GRM8, PCNX2, ELN, VPS13D, MAP3K21, HCRTR2, SETD1A, SLC6A5, ZNF462, GON4L, OR2M5, CNTN5, NPC1L1, GALNT17, NEXMIF, INAVA, OR51L1, MAGEE2, ADAMTS10, DDR1, C1QTNF9, LRRIQ3, OR51F2, SACS, PHLDB2, ANKS1B, PAK5, ABCB5, NUP210, PCNT, PXDN, NLRP9, ABCC8, CFAP43, SLC4A1, AXDND1, LRRC66, OR52R1, SLC9A2, DNAH11, BICRAL, MYT1, PKP2, LVRN, SHROOM4, CNTNAP4, HHIP, PXDNL, SLC17A8, DMD, USP26, ADAM29, CTNNA3, MTTP, OR7E24, ADAM23, TPTE, WNK2, BAG6, MACF1, ZNF676, ABCA12, TNS4, PRLR, NRK, AQR, ABCC9, VCAM1, SLC35F3, FAP, KCNH8, FOLH1, PTPRZ1, CWH43, AFF2, PTGS1, MET, AMER1, TRB, LGSN, ZNF334, MYLK, ADCY10, STAB2, MYH13, KMT2C, NWD1, MOV10L1, HNRNPCL2, PKD1, TGM4, CYP4B1, RAP1GAP2, CCDC158, LRP2, MME, SEMA3E, TMC7, SLC16A9, OR4N2, CDH12, TRPM6, TMC3, PLCXD3, SLC9A4, RYR3, EYA1, NFASC, SLC17A6, SPTBN2, SPEG, GHR, OR52B4, PTPRF, CACNA2D4, OR4Q3, PDE7B, NCOR2, CYP4A11, PASD1, PIK3C2G

Column: Table_1.xlsx-SKCM_amp-Gene
Genes (486): DESI2, PIP5K1A, CHCHD3, RAB6A, IMPA1, MTERF3, RBM28, TAF11, USP32, MARCHF6, POGZ, DIS3, SRPK2, KCTD2, RAB2A, TBCE, POLR2F, CUL4A, ASAP1, CBLL1, ACTR5, DNAJB6, TIPRL, RIOK1, TCEA1, MCM3, PAN3, BBS9, SSR2, ANGEL2, YTHDF3, ESD, ILF2, ANAPC15, CLN5, USP42, BPHL, SMYD3, THAP12, FNTA, ZNF706, RMDN1, MRPL36, CLK2, CDK13, GTPBP10, TRPC4AP, CERS2, MRPS14, KDM5B, ARHGEF11, POLD2, CHKA, RINT1, PON2, WRNIP1, POP7, NDUFA6, TTPAL, MIEF1, GGPS1, METTL2B, JARID2, YAE1, TRIM24, COP1, CSNK1D, THEM4, SPRTN, DPY19L1, MRM2, NUP133, MICALL1, COG3, RBBP5, PARP1, ATP6V1E1, NOL11, MRPL15, WDR70, SRF, COG2, LTO1, TRMU, INTS8, C8orf76, RBM48, FLVCR1, TBCC, CRCP, EIF4H, UQCC1, H2AZ2, NAA16, ALG8, LSM8, TFDP1, TMEM248, CANT1, LTAP1, NFYA, KCTD3, RAE1, XPNPEP3, TENT4A, INTS1, CUL9, FMC1, MOSPD3, EEF1E1, GCC1, GPATCH2, B4GALT3, IARS2, SDHAF3, NUMA1, SMIM13, TNRC6B, CCT3, HNRNPU, INTS4, ACOX1, UTP18, BCAS2, TAF5L, NDUFV1, ERGIC3, ASXL1, COPG2, CBX3, RANGAP1, DCUN1D2, MRPS33, CENPL, HAX1, METTL23, CDKAL1, CDPF1, MRS2, DTNBP1, ADSL, PI4KA, STK24, LYRM4, PPP6R3, NELFCD, GGA3, EMSY, UBE2Q1, SAMM50, L3MBTL2, VKORC1L1, MED10, MTG2, ABCF1, GID8, COA1, YTHDF1, GGA1, DESI1, MTNAP1, DUSP12, CLNS1A, OBI1, TNPO3, TIMM17A, USPL1, HEATR6, MALSU1, H3-3B, RPA3, AMZ2, TGS1, PMS2, C22orf39, OSER1, PRKRIP1, CALU, TRIM27, DGCR2, CDYL, AAR2, ORC5, GATAD2B, POLD3, PPP1R15B, POGK, LMBR1, UBE2D4, TM9SF2, SIKE1, SMYD2, MRPL14, GCLC, COPS5, UTP25, SPCS2, ANKRD54, NDFIP2, DERL1, ARF1, PMM1, POLDIP3, MTERF1, EIF4A3, COX6C, GPATCH4, ARV1, BPNT1, ILRUN, SRGAP2, CACYBP, ZNF322, CREB3L4, FARS2, PPME1, STK3, SLC25A17, MRPL21, CLPTM1L, ZC3H7B, FBXL18, DNAL4, XRRA1, COXFA4, SDCCAG8, DNAAF5, TEX2, GTF3A, COQ8A, FBXO9, EIF3H, MRGBP, BCL2L13, FIRRM, ATRN, PRKDC, SPIDR, GTF2F2, DARS2, CSNK2A1, ABCB8, XRN2, BCL7B, BPNT2, ZNF669, CCDC47, AGK, ZSWIM1, TMEM94, KDM1B, PROSER1, DTL, HEATR1, EXT1, TMCO1, PI4KB, CHCHD7, CBFA2T2, JOSD1, TCF20, HUS1, GDAP2, INTS2, ALKBH4, CHRAC1, THEM6, ELOVL5, MTRR, POLR2K, CASP2, DNAJC2, LSM14B, SNAP47, RAD1, CNIH4, MRPL58, TFB2M, CUTA, RANBP1, SMG8, TARBP1, TMEM14A, BRPF3, NDUFC2, PAXIP1, DHX9, OTULIN, CRKL, NDUFA5, NUP50, BET1, ABHD13, GLO1, UBE2V1, KLHL12, PHF20L1, MKS1, C22orf23, BYSL, MRPL9, LRCH1, CAMSAP2, COX19, COA4, RRP15, WARS2, CUL1, C1orf35, MTR, ARHGEF7, FAM220A, AKT3, BRAT1, SMIM30, EMC2, CABIN1, GALNT11, MRPS28, HERPUD2, HIBADH, MRPL13, MTMR4, PRRC2A, NOL7, MRPS10, NUP153, BAZ1B, TM9SF4, ACBD3, CCT5, PUS7, CLTC, POT1, FADD, RCOR3, EXOC4, AKAP1, TTI1, UBAC2, PCTP, ZNF622, C6orf89, CYCS, C2CD3, NDUFB2, MSTO1, ACO2, ADSS2, SEM1, ZFAND3, TP53RK, CCT6A, TFIP11, CSTF1, INTS15, AARS2, COX11, NDUFAF5, GON4L, PRIM2, IGHMBP2, CHTOP, SNX27, MPLKIP, ACOT8, EIF2D, CCDC134, AP1S1, EP300, CYREN, NADSYN1, MIA3, NUP205, EBAG9, ATXN10, UVRAG, NTAQ1, SPECC1L, CNOT4, APMAP, NSUN2, SRI, TMEM9, PIGM, FH, ZNF343, MOCS3, DDX56, STX6, PTK2, HDHD5, ABT1, ARNT, SLC35B4, PEX26, KMT5B, COPA, RPL7L1, KCTD21, PPFIA1, CCHCR1, NTPCR, IFT52, MGME1, GOLPH3, ANP32E, SPART, FAM20B, CSE1L, RRP36, E2F3, CSDE1, NDUFAF6, AGPAT1, LUC7L2, DAP3, BTBD9, SCYL3, RRS1, MAPK1, LSM5, PIGC, HGH1, POLR1C, SAYSD1, MAPK14, ZC3H3, ACTR3B, DHX35, FBXO28, MCAT, NCOA6, APPBP2, AHCTF1, NUCKS1, RBM34, AZIN1, BORA, NPLOC4, SLC41A1, DAXX, SNU13, ARFGAP3, IPO9, ALG5, MTFR1, SLC12A9, DDX59, CDC42BPA, TMEM184B, FASTKD3, PACSIN2, AP4M1, TIGD5, SND1, RIDA, PRRC2C, NSMAF, CEP41, TRIM11, ATP6V0E2, EXOC7, MKRN1, PRPSAP1, IPO5, TGDS, XRCC6, ACBD6, MMUT, NDUFB9, ANKMY2, PEX2, ZC3HC1, RNF121, ELOC, CCZ1, CTTN, C7orf25, SUPT3H, GTPBP1, RNF216, TP53BP2, TPR, BICRAL, RALGAPB
